Paper: PMC3616743
Gene lists read by software from the paper's tables and supplementary files (Rummagene). Names were converted to human gene symbols, whatever the organism studied; row order is not kept.

Column: supp_gkt034_nar-01580-x-2012-File010.xls-Sheet1-Differential_gene_expression
Caption: Supplementary Data
Genes (1546): A4GALT, AAMDC, AARS1, ABCA1, ABCA4, ABCB4, ABCC10, ABCC3, ABCD1, ABCD3, ABCG1, ABHD10, ABHD12, ABHD14A, ABHD14B, ABHD17C, ABHD4, ABHD8, ACACA, ACADVL, ACAP1, ACAT1, ACKR3, ACLY, ACO2, ACOT11, ACOT13, ACOX2, ACP2, ACP3, ACP5, ACSF3, ACSL1, ACSL3, ACTB, ACTR2, ACTR3, ACY1, ADAP2, ADCY1, ADGRE2, ADISSP, ADM, ADM2, ADO, ADORA3, ADRB2, AEN, AFAP1L1, AGAP6, AGBL5, AGPAT5, AGT, AHCYL1, AHI1, AIFM2, AK1, AK3, AKAP8L, ALDH18A1, ALDH2, ALDH7A1, ALDOC, ALKBH6, ALOX5AP, ALPL, ALYREF, AMDHD2, ANGEL1, ANKRA2, ANKRD22, ANKRD33, ANKRD37, ANKRD39, ANKRD54, ANO10, ANPEP, ANTXR2, ANXA1, ANXA2, ANXA2R, AP1B1, AP1G1, AP1S2, AP3M2, APBB1IP, APBB3, APOBR, APOC1, APOO, APPL2, AQP9, ARAP3, ARCN1, ARF5, ARHGAP15, ARHGAP30, ARHGAP4, ARHGAP9, ARHGDIA, ARHGDIB, ARHGEF3, ARHGEF6, ARID3A, ARID3B, ARID5B, ARMC10, ARPC4, ARRB1, ARRDC4, ARV1, ASAP2, ASCL2, ATF4, ATG14, ATG2A, ATG7, ATIC, ATOSA, ATP2A2, ATP5MC3, ATP6AP1, ATP6AP2, ATP6V0A2, ATP6V0D2, ATP6V1A, ATP6V1B1, ATP8B3, ATP8B4, AURKAIP1, AURKB, AVPI1, AZU1, B4GALT5, BAALC, BACC1, BARD1, BASP1, BBX, BCAR1, BCKDHA, BCL2L1, BCL3, BEX4, BHLHE41, BIK, BIN1, BIRC7, BKGD, BLMH, BLVRA, BMAL1, BMP2, BMP2K, BMP7, BNIP3, BOK, BOP1, BORCS7, BPHL, BRD3, BST2, BTK, BZW2, C12orf57, C14orf132, C17orf58, C1QB, C1QC, C1orf54, C2, C5AR1, C6orf89, CA2, CAB39, CABIN1, CACNB3, CALCOCO1, CALM2, CALM3, CALR, CALU, CAMK1, CAMSAP1, CANX, CAP2, CAPN1, CAPNS1, CAPZA2, CARD10, CARS1, CAV2, CAVIN3, CBLB, CBS, CBX4, CCDC106, CCDC112, CCDC32, CCDC59, CCDC9B, CCL20, CCL22, CCL3, CCL3L1, CCL3L3, CCL5, CCND1, CCND2, CCNF, CD14, CD151, CD163L1, CD276, CD300A, CD300LF, CD320, CD36, CD4, CD52, CD55, CD6, CD74, CD79B, CD82, CD83, CD93, CDC34, CDC42EP4, CDC42SE1, CDCA5, CDCA7L, CDH23, CDK12, CDK14, CDK2AP2, CDK5RAP2, CDK6, CDR2L, CDRT4, CEBPB, CEBPG, CELF2, CEMIP, CENPV, CERS5, CFD, CFLAR, CHD7, CHD9, CHST13, CHSY1, CITED2, CITED4, CKAP4, CKS2, CLCF1, CLCN7, CLCNKA, CLDN15, CLDN23, CLEC11A, CLIC1, CLIC6, CLINT1, CLIP4, CLN3, CLPTM1L, CLSTN2, CMC2, CMTM6, CNDP2, CNKSR3, CNN2, CNN3, CNOT12, CNOT9, CNPPD1, CNPY3, CNRIP1, COA6, COASY, COL4A1, COL4A2, COL6A3, COL7A1, COL8A2, COL9A2, COMMD9, CORO1A, CORO7, COX14, COX16, COX19, COX5B, CPD, CPSF2, CPVL, CRABP2, CRACR2B, CRADD, CRBN, CRELD2, CRIP1, CRLS1, CRYZ, CSF1R, CSNK2A2, CSNK2A3, CSRP1, CST7, CTDSPL, CTIF, CTPS1, CTSG, CTSK, CTXN1, CUEDC1, CWC15, CXADR, CXCL16, CXCL8, CXXC5, CYB561A3, CYB561D2, CYB5B, CYBB, CYGB, CYP1B1, CYP27A1, CYP27B1, CYSTM1, CYTH4, D2HGDH, DAD1, DAGLA, DAGLB, DAPK1, DAPL1, DBI, DBN1, DBNL, DBP, DCSTAMP, DCTPP1, DCUN1D3, DDIT3, DDIT4, DDX18, DDX21, DDX46, DEF6, DEFB1, DENND2D, DENND3, DENND4C, DENND5A, DENND6B, DERL1, DHCR7, DHPS, DHRS3, DHX29, DHX32, DLL1, DLX3, DNAH1, DNAJA4, DNAJB11, DNAJB2, DNAJB9, DNMT1, DOCK10, DOCK2, DOCK3, DOCK6, DOLK, DPY19L1, DPYSL2, DPYSL3, DTD1, DTNA, DUSP1, DUSP14, DUSP2, DUSP23, DUSP28, DUSP5, DUSP7, DYM, DYNLL1, DYNLT1, DYNLT5, DYSF, E2F5, EBI3, EBP, EBPL, ECH1, ECHDC2, ECI1, ECM1, ECRG4, EEF1A2, EEF1AKMT1, EEF2K, EEPD1, EGR1, EGR2, EHD1, EHD4, EIF2B2, EIF3G, ELANE, ELOVL5, EMILIN2, EMP1, ENC1, ENTPD1, EPAS1, EPB41L3, EPM2AIP1, EPN1, EPRS1, EPSTI1, ERH, ERP29, ESRRA, EXOSC2, EXOSC4, EXOSC8, F12, FABP4, FABP5, FADS1, FAHD2B, FAM107B, FAM117B, FAM162A, FAM174C, FAM20C, FAM217B, FAM81A, FAM89A, FAN1, FANCE, FASN, FBP1, FBXO28, FBXO31, FBXO6, FCER1G, FCHO1, FCMR, FCRLA, FCSK, FDFT1, FEN1, FERMT2, FERRY3, FES, FGD3, FGD5, FGL2, FGR, FHIP1B, FHIP2A, FIG4, FKBP11, FKBP5, FLVCR2, FMNL3, FN3KRP, FNBP1, FNBP4, FOS, FOXC1, FOXO1, FRMD4A, FUCA1, FUOM, FXR2, FXYD5, FYN, GABARAPL1, GADD45A, GALM, GALR2, GARRE1, GATAD1, GATM, GBP1, GBP2, GCA, GCHFR, GCLM, GDF15, GDPD5, GFOD1, GFPT1, GGA2, GIMAP4, GIMAP5, GIMAP8, GK, GLDN, GLIPR1, GLIPR2, GLMP, GLO1, GLRX2, GMEB2, GNA15, GNAI2, GNG7, GNPDA1, GOLGA7B, GOLPH3L, GPC4, GPER1, GPR18, GPR183, GPR82, GPR84, GPT2, GPX3, GRAMD4, GRB2, GRIN3B, GRK6, GRWD1, GSDMB, GSE1, GSTM1, GSTM2, GTF2IRD1, GTPBP2, GUSB, H1-10, H2AB1, H2AC18, H2AC25, HADH, HAGHL, HAMP, HBEGF, HCLS1, HEBP1, HEBP2, HECTD1, HELZ, HELZ2, HENMT1, HERC1, HERC5, HERC6, HES2, HIBCH, HIC2, HIGD1A, HIPK2, HK2, HK3, HLA-DMA, HLA-DMB, HLA-DRB1, HM13, HMG20B, HMGB2, HMGB3, HMGCL, HMGCR, HMGCS1, HMGN1, HMOX1, HNMT, HNRNPAB, HNRNPD, HNRNPL, HOXA5, HPRT1, HRC, HS3ST3A1, HSD17B10, HSD17B12, HSD17B14, HSD3B7, HSP90B1, HSPA5, HSPA8, HSPA9, HSPB7, HSPBAP1, HYI, HYOU1, ICAM2, ICAM3, ICOSLG, ID3, IDH1, IDS, IER3, IER5, IFI30, IFI6, IFNGR2, IFT140, IGF2BP2, IGFBP2, IGFBP4, IGFBP6, IGFLR1, IKBKE, IKBKG, IL13RA1, IL18, IL1B, IL1RN, IL27RA, IL7R, IMPA2, INA, INAVA, INKA1, INO80C, INO80E, INPP5D, INPPL1, INSIG1, INSIG2, IQSEC1, IRAG2, IRAK2, IRF2BP1, IRF2BPL, IRF8, IRS2, ITGA5, ITGAL, ITGAM, ITGAX, ITM2C, ITPKB, ITPR3, ITPRIP, IVD, JAG1, JAM2, JARID2, JUN, KANK3, KAT2A, KAT8, KATNB1, KATNIP, KCNJ2, KCNMB1, KCTD3, KCTD9, KHDRBS1, KHNYN, KIAA0513, KIDINS220, KIF20B, KIFC1, KLF2, KLF9, KLHDC8B, KLHL24, KLHL42, KLHL5, KYAT1, KYNU, L2HGDH, LAIR1, LAIR2, LAMA5, LAMTOR1, LAP3, LAPTM4B, LARS1, LCLAT1, LDHA, LDLR, LDLRAP1, LEMD2, LGALS3, LGALS3BP, LGALS9, LGI2, LGMN, LHPP, LILRB3, LIMA1, LIME1, LIPG, LMO2, LMO4, LONP1, LONRF1, LPAR2, LPAR5, LPAR6, LPCAT1, LPCAT3, LPIN1, LPL, LPXN, LRP1, LRP8, LRRC25, LRRC8A, LRRFIP1, LRWD1, LTO1, LY6E, LY86, LYL1, LYN, LYRM2, LYSMD2, LZTS2, M6PR, MACO1, MAD2L2, MAFB, MAN1A1, MAN2C1, MANF, MAP1A, MAP1LC3B, MAP3K1, MAP3K7CL, MAP3K8, MAP4K4, MAPK13, MAPK6, MAPK8IP3, MAPRE3, MARCKSL1, MATK, MBP, MCEMP1, MCM2, MCM3, MCM4, MCM5, MCM6, MCOLN3, MCRS1, MCU, ME1, MED28, MED4, MELK, MERTK, METTL22, METTL25B, MFF, MFNG, MFSD1, MFSD2A, MGAT4A, MGRN1, MICAL1, MICALL1, MIDN, MIF, MILR1, MKLN1, MKNK2, MLEC, MLLT11, MLPH, MLST8, MMACHC, MMP14, MMP7, MNT, MOSPD3, MOV10, MPC1, MPDU1, MPRIP, MRAS, MRPL12, MRPL2, MRPL20, MRPL36, MRPS10, MRPS17, MRPS25, MRPS28, MRPS33, MRPS6, MRTFA, MRTO4, MS4A7, MSC, MSH6, MSI2, MT1A, MT1F, MT1G, MT1M, MT1X, MT2A, MTA2, MTCP1, MVD, MXD4, MYBPC3, MYC, MYD88, MYH10, MYL5, MYL9, MYLIP, MYO5A, MYO9B, NACC2, NAF1, NAGA, NAGK, NAP1L5, NAPB, NCAPD3, NCAPG2, NCF1, NCF2, NCF4, NCK1, NCKAP5L, NCOA5, NCS1, NDE1, NDFIP2, NDRG2, NDUFA12, NDUFAF2, NDUFAF7, NDUFB6, NDUFS3, NDUFS8, NECAB3, NENF, NES, NETO2, NEURL2, NFIX, NFKB1, NFKBIA, NHSL3, NIBAN1, NIF3L1, NIFK, NINJ2, NISCH, NKX3-2, NLRP3, NMB, NME1, NMT2, NOD1, NOLC1, NOP53, NOTCH1, NOTCH3, NPC1, NPEPL1, NPL, NR1H3, NRAS, NREP, NRGN, NRIP1, NRIP3, NRSN1, NSMAF, NT5DC2, NTHL1, NTMT1, NTPCR, NUCLEOLIN, NUDT14, NUMB, NUP210, NUP214, NUP37, NUPR1, NUSAP1, OAF, OAT, OCIAD2, OCRL, OCSTAMP, ODC1, OGA, OGDHL, OGFRL1, OGG1, OLFML2B, OLIG1, OLIG2, OLR1, OPLAH, OPTN, ORM1, OS9, OSCAR, OSGEP, OSGIN1, OSTF1, OXCT2, OXLD1, P2RX7, P3H4, P4HTM, PA2G4, PACSIN1, PACSIN3, PAFAH1B1, PAFAH2, PAGR1, PAK1, PAK1IP1, PANK4, PANX1, PAQR4, PAQR5, PAQR7, PARP1, PBX4, PCDH20, PCED1B, PCGF2, PCK2, PCNX1, PCNX3, PCOLCE2, PDCD2L, PDCD4, PDCD7, PDCL3, PDGFRB, PDIA6, PDXK, PEA15, PECR, PEX11B, PEX19, PFKFB3, PFKFB4, PGAP4, PGBD5, PGD, PGK1, PGM1, PGM2, PGM2L1, PHACTR2, PHF1, PHF13, PHGDH, PHKA1, PHKA2, PHLDA1, PHLDA3, PHTF1, PIAS4, PIGR, PIGS, PIK3CD, PIK3IP1, PILRA, PIM1, PINX1, PIP4P2, PITHD1, PITX1, PJA2, PKD1, PLA2G7, PLAUR, PLCD1, PLCL2, PLCXD1, PLD1, PLEKHF1, PLEKHG4, PLIN2, PLIN4, PLS1, PLTP, PLXDC2, PMVK, PNOC, PNPLA6, PNPLA7, PNPO, PODXL2, POFUT2, POLA2, POLE3, POLE4, POLR1H, POLR3GL, POLR3K, POLRMT, POP4, POPDC3, POU4F1, PPA1, PPARG, PPFIBP2, PPIL1, PPM1H, PPP1R14C, PPP1R15A, PPP1R16A, PPP1R27, PRAM1, PRC1, PRDM8, PRELID1, PRIM1, PRKAA1, PRKCA, PRKCH, PRMT2IP, PRMT6, PRNP, PROS1, PRPF4, PRPS1, PRPSAP1, PRTN3, PSMC4, PSME3, PSMG2, PTAFR, PTEN, PTGES, PTGR3, PTK2, PTK7, PTPN1, PTPRF, PTPRO, PTTG1, PWP1, PXK, PYCR2, PYROXD2, QDPR, QNG1, QPRT, RAB29, RAB31, RAB32, RAB38, RAB3IL1, RAB3IP, RAB5B, RAB7B, RAC3, RAI14, RANBP10, RAP1GAP, RAP2A, RAPGEF6, RARA, RASL10A, RASL12, RAX2, RB1, RBKS, RBM33, RBM4B, RBPMS2, RBX1, RCBTB2, RCC2, RDH10, RDH5, RDX, REEP5, RENBP, RFNG, RFX2, RGCC, RGS16, RGS19, RGS2, RHBDD1, RHBDF1, RHOBTB3, RHOF, RHOG, RIGI, RILPL1, RILPL2, RIN2, RIPK2, RITA1, RNASE2, RNASE4, RNASET2, RNF113A, RNF19B, RNF24, RNF44, RPA1, RPL17, RPL29, RPL6, RPP40, RPS24, RRM1, RRP36, RSL1D1, RSPH3, RTN4R, RTTN, RUSC1, RWDD2A, RXRA, RXRB, S100A10, S100A16, S100A4, S100A8, S100A9, SAC3D1, SAFB, SAMD4A, SAP30, SASH1, SASH3, SAT1, SBF1, SC5D, SCAMP2, SCAP, SCARB1, SCD, SCD5, SCPEP1, SCRN1, SDAD1, SDC2, SDC4, SDF2L1, SDS, SDSL, SEC61G, SEC62, SELENON, SERPINB8, SERPINE2, SERTAD2, SESN1, SESTD1, SF3B4, SGCG, SGIP1, SGK1, SGPL1, SGSM2, SH3PXD2B, SH3TC1, SHANK3, SHB, SHISA2, SHMT2, SHOC2, SHQ1, SIN3B, SIPA1L2, SIRT7, SKIC2, SLAMF8, SLC12A9, SLC16A10, SLC16A6, SLC1A4, SLC1A5, SLC20A1, SLC22A15, SLC22A5, SLC25A1, SLC25A10, SLC27A1, SLC27A3, SLC29A1, SLC29A3, SLC2A1, SLC2A3, SLC2A4RG, SLC2A5, SLC30A3, SLC31A1, SLC31A2, SLC35A4, SLC35A5, SLC35E3, SLC35F2, SLC35G2, SLC36A1, SLC38A2, SLC39A1, SLC39A8, SLC43A3, SLC44A2, SLC45A3, SLC45A4, SLC46A3, SLC49A3, SLC4A7, SLC6A12, SLC6A6, SLC7A1, SLC7A10, SLC7A5, SLC7A7, SLC8B1, SLC9A9, SLC9D1, SLCO2B1, SLCO4A1, SLFN11, SLITRK4, SLPI, SMAP2, SMARCA4, SMARCE1, SMCO4, SMG5, SMIM14, SMIM3, SMPD2, SMPDL3A, SNAI3, SNRNP25, SNRPG, SNTB1, SNX2, SNX5, SNX8, SOCS2, SORL1, SORT1, SOS1, SOWAHC, SOX13, SP110, SPARC, SPATA20, SPG11, SPIDR, SPINT2, SPIRE1, SPIRE2, SPOCD1, SPOCK1, SPP1, SPRED1, SPRYD3, SPSB1, SPSB3, SPTY2D1, SQLE, SREBF1, SRF, SRM, SRPRB, SRRM1, SRSF2, SRSF9, SRXN1, SSBP1, SSBP3, SSH2, SSR1, ST3GAL4, ST6GALNAC6, STARD10, STAT3, STBD1, STIL, STING1, STIP1, STK32C, STK39, STK4, STT3A, STX11, STX1A, STX2, STX6, SUGT1, SULT1C2, SUSD3, SUV39H1, SWAP70, SYNCRIP, SYTL3, SYTL4, TBC1D13, TBC1D15, TBC1D2, TBC1D7, TBC1D8, TBL2, TBX19, TBXAS1, TCF7L2, TDO2, TDRD3, TEAD2, TEF, TENT4B, TENT5A, TESK2, TEX2, TFCP2, TFDP1, TGFBI, TGM2, THBD, THOC5, THOP1, TIE1, TIGD5, TIMELESS, TIMM44, TIPARP, TIPE2, TIPE3, TK1, TKT, TKTL1, TLE3, TLNRD1, TLR6, TM2D1, TM2D2, TM4SF19, TM6SF1, TM7SF2, TM9SF3, TMC6, TMCO6, TMED4, TMED5, TMEM106C, TMEM119, TMEM121B, TMEM123, TMEM131L, TMEM135, TMEM140, TMEM144, TMEM156, TMEM158, TMEM181, TMEM187, TMEM237, TMEM243, TMEM267, TMEM268, TMEM37, TMEM50B, TMEM51, TMEM52B, TMEM63A, TMEM86B, TMEM87B, TMEM91, TMT1B, TMX3, TNFAIP3, TNFRSF10D, TNFRSF12A, TNFRSF14, TNFRSF21, TNFRSF9, TNFSF14, TNIP2, TNPO3, TOB1, TOMM22, TOMM34, TOMM40, TOP2A, TOP3B, TOP6BL, TP53I13, TPCN2, TPGS2, TPI1, TPM1, TPMT, TPP2, TPRA1, TPST1, TPST2, TRA2A, TRABD, TRAF3IP3, TRAM1, TRANK1, TREM2, TRIB3, TRIM13, TRIM25, TRIM44, TRIM47, TRIM54, TRIP10, TRIP13, TRPM8, TRPV2, TSEN34, TSKU, TSPAN10, TSPAN17, TSPAN33, TTC39C, TTC4, TTC5, TTL, TTPAL, TUBA1A, TUBA1B, TUBA1C, TUBB, TUBB3, TUBB4B, TUBB6, TUBG2, TXNRD1, TYMS, UBA6, UBALD1, UBALD2, UBAP1, UBAP2L, UBASH3B, UBE2D4, UBE2J1, UBE2M, UBE2N, UBP1, UBQLN4, UBXN2A, UCN2, UCP2, UFC1, ULBP1, UNC93B1, UPP1, UQCRC2, USP3, USP37, UST, UTP6, VAMP8, VARS2, VAT1, VAV3, VDAC3, VIPAS39, VIPR1, VLDLR, VOPP1, VPS18, VSIR, VWA5A, WARS1, WAS, WASHC3, WASHC5, WASL, WBP1L, WDR1, WDR19, WDR24, WDR27, WDR45B, WDR54, WDR70, WDR74, WDR77, WDR82, WDR91, WDSUB1, WHRN, WSB1, XAB2, XBP1, XK, XPC, XRCC5, XXYLT1, YARS1, YBX1, YJU2B, YPEL2, YWHAH, ZBTB21, ZBTB43, ZBTB47, ZCCHC14, ZDHHC16, ZDHHC8, ZFAND2A, ZFAND3, ZFP36L2, ZFP90, ZIC2, ZMAT3, ZMYND15, ZNF106, ZNF12, ZNF148, ZNF177, ZNF219, ZNF22, ZNF296, ZNF33B, ZNF366, ZNF385A, ZNF503, ZNF562, ZNF579, ZNF618, ZNF653, ZNF684, ZNF692, ZNF768, ZNF773, ZNF787, ZNF791, ZNF823, ZPR1

Column: supp_gkt034_nar-01580-x-2012-File011.xls-Sheet1-Unnamed_11
Caption: Supplementary Data
Genes (24): AFG2B, AHI1, APOC1, ARHGEF3, BARD1, CABCOCO1, CBLB, IP6K3, JAG1, LDHA, MERTK, MMEL1, MOV10, PARP1, PCIF1, PLA2G7, PRKCA, SGSM2, SLC12A9, SMG6, SUGP1, TBC1D8, TKT, TNFAIP3

Column: supp_gkt034_nar-01580-x-2012-File011.xls-Sheet1-Unnamed_17
Caption: Supplementary Data
Genes (33): ABCA4, AHI1, APOC1, ARHGEF3, ARID5B, BARD1, CBLB, CD300LF, GATM, JAG1, JAM2, LDHA, LEMD2, MERTK, MOV10, MRPS6, MYLIP, PARP1, PBX4, PLA2G7, PLTP, PRKCA, SGSM2, SLC12A9, SLC22A5, SLC4A7, SORT1, TBC1D8, TKT, TNFAIP3, TNFRSF14, TRIB3, VARS2
